Paper: PMC13639271
Gene lists read by software from the paper's tables and supplementary files (Rummagene). Names were converted to human gene symbols, whatever the organism studied; row order is not kept.

Column: DataSheet1.docx-5-Gene
Genes (9): ACTB, B2M, HMBS, HPRT1, PGK1, PPIA, RPL13A, RPLP0, TBP
